Paper: PMC10036142
Source: Rummagene, which extracts columns of genes from supplementary tables. Genes are given as human symbols even where the study used another organism, and not in the table's order.

Column: ABPID9-000007-016114_1.nxml--Gene_name
Caption: of 17 out of 83 genes, while none was downregulated by the treatment (see **Table II**)  Transcriptome analysis related to MAPK pathway. Deregulated genes in LPS+LIPUS(Optimal) samples, compared to “LPS” samples with a fold change at least of ±2 and a p-value less than 0.05 are listed. The geometric mean of two housekeeping/reference genes (B2M and RPL0) was used to normalize the raw data. The p-values were calculated based on a Student's t-test of the replicate 2̂ (−ΔCT) values for each gene in the control group (LPS) and treatment group (LPS+LIPUS). The p-value calculation used is based on parametric, unpaired, two-sample equal variance, and two-tailed distribution. ATF2 = Activating transcription factor 2; CCND2 = Cyclin D2; CREBBP = CREB binding protein; ELK1 = ELK1, member of ETS oncogene family; FOS = FBJ murine osteosarcoma viral oncogene homolog; HRAS = V-Ha-ras Harvey rat sarcoma viral oncogene homolog; HSPB1 = heat shock 27 kDa protein 1; LAMTOR3 = late endosomal/lysosomal adaptor, MAPK and MTOR activator 3; MAP2K7 = mitogen-activated protein kinase kinase 7; MAP3K1 = mitogen-activated protein kinase kinase kinase 1; MAPK12 = mitogen-activated protein kinase 12; MAPK13 = mitogen-activated protein kinase 13; MAPK14 = mitogen-activated protein kinase 14; MAPK8IP2= mitogen-activated protein kinase 8 interacting protein; MAPK9 = mitogen-activated protein kinase 9; MAPKAPK2 = mitogen-activated protein kinase-activated protein kinase 2; TP53 = tumor protein p53ATF2CCND2CREBBPELK1FOSHRASHSPB1LAMTOR3MAP2K7MAP3K1MAPK12MAPK13MAPK14MAPK8IP2MAPK9MAPKAPK2TP53
Genes (17): ATF2 CCND2 CREBBP ELK1 FOS HRAS HSPB1 LAMTOR3 MAP2K7 MAP3K1 MAPK12 MAPK13 MAPK14 MAPK8IP2 MAPK9 MAPKAPK2 TP53
